Paper: PMC6412020
Gene lists read by software from the paper's tables and supplementary files (Rummagene). Names were converted to human gene symbols, whatever the organism studied; row order is not kept.

Column: mmc4.docx-0-Gene
Caption: Supplemental Table 4Gene expression of genes related to SUMO pathway, hypoxia and hypoxia responsiveness genes in HCC tumors classified as aggressive or less aggressive [1]. Whole gene expression data is available at the Gene Expression Omnibus website (http://www.ncbi.nlm.nih.gov/geo) under the accession number: GSE54236
Genes (102): ADM, ADORA2B, ALDOA, ANGPTL4, ANKRD37, ANXA2, APEX1, ARNT2, ATR, BHLHE40, BLM, BNIP3, BNIP3L, BTG1, CA9, CBX4, CCNG2, COPS5, CTSA, DNAJC5B, EDN1, EGLN1, EGLN2, EGR1, EGR2, EIF4EBP1, ENO1, EPO, FOS, GBE1, GPI, GYS1, HDAC4, HDAC7, HIF1A, HIF1AN, HIF3A, HK2, HMOX1, HNF4A, IER3, IGFBP3, JMJD6, LDHA, LGALS3, LOX, MET, MIF, MMP9, MUL1, MXI1, NAMPT, NCOA1, NDRG1, NFKB1, NOS3, ODC1, P4HA1, P4HB, PDK1, PER1, PFKFB3, PFKFB4, PFKL, PFKP, PGAM1, PGF, PGK1, PIAS1, PIAS2, PIAS3, PIM1, PKM, PLAU, RANBP2, RASD2, RUVBL2, SAE1, SENP1, SENP3, SENP5, SENP6, SENP7, SERPINE1, SLC16A3, SLC2A1, SLC2A2, SLC2A3, STK11, SUMO1, SUMO2, SUMO3, TFRC, TOPORS, TP53, TPI1, TRAF7, TXNIP, USF2, USPL1, VDAC1, VEGFA
